Paper: PMC4236689 (part 3 of 4)
Source: Rummagene, which extracts columns of genes from supplementary tables. Genes are given as human symbols even where the study used another organism, and not in the table's order.

Column: s12918-014-0093-3-S1.xlsx-Sheet1-Topic27
Caption: loss and maximum likelihood approach in a space of the number of topics between **1**  Additional file 1: Table S1Top 300 genes that represent each topic  Click here for file
Genes (269): A2M, AARS1, ABCG8, ABHD2, ACOT4, ADAP2, ADH4, AIMP1, AIMP2, AKIRIN1, AKR1C3, ALDH1B1, ALYREF, ANKRD46, ANXA4, APEX1, ATF4, ATF5, ATP2A2, BAG3, CAVIN3, CCDC28A, CCND1, CCNG2, CDH17, CDK2AP2, CHORDC1, CHUK, CIAPIN1, CISH, CLDN2, COMT, CPT2, CRELD2, CROT, CRY1, CRYL1, CTH, CTPS1, CXCL1, CYP51A1, CYP7A1, CYP8B1, DDX1, DDX24, DDX5, DHCR7, DMGDH, DNAJA1, DNAJB9, DPH5, DUSP1, EHHADH, EIF1B, EIF2B3, EIF2B4, ELOVL2, EMC6, EPCAM, EPHA2, EPHX2, ETHE1, ETS2, FAHD1, FAM111A, FAM13A, FAT1, FBL, FCHSD2, FITM2, FKBP4, FOXA2, FOXA3, G0S2, G6PC1, GADD45A, GADD45G, GAR1, GCK, GCLC, GMPS, GNL3, GNPNAT1, GPT2, GSPT1, HAMP, HDAC2, HEXA, HHEX, HMGCR, HMGCS1, HNRNPAB, HSP90AB1, HSPA14, HSPA5, HSPB8, HSPH1, IARS1, ID2, IDI1, IER2, IER3, IP6K2, IRS2, ISG15, IYD, JUND, KCTD6, KRR1, KTI12, LACTB2, LIN7A, LINGO4, LRRC59, MAGOH, MANF, MAPK14, ME1, MEOX2, MGAT2, MGST2, MKNK2, MLX, MRPL47, MRPS18B, MRPS2, MRPS34, MSMO1, MTERF3, MYC, NAA15, NABP1, NARS1, NAT1, NAT8, NDUFAF4, NECTIN2, NET1, NFE2L2, NIFK, NIP7, NOCT, NOLC1, NOP58, NQO1, NUPR1, OAF, PA2G4, PAK1IP1, PARP14, PARP9, PCBP1, PCSK9, PDIA4, PDLIM1, PDP2, PDZRN3, PER2, PGAM5, PHLDA3, PIGP, PIR, PLAA, PLEKHF1, PLIN2, PLRG1, PNO1, POLR3D, PPAT, PPIL3, PPM1G, PPP1R10, PPP1R3C, PREB, PRKAB1, PSMC2, PSMC5, PSMD12, PSMD14, PSMD5, PSMD7, PSPH, PTPN21, RAB30, RAB6A, RARS1, RBP1, RCAN1, RGS3, RNF217, RNGTT, RPL7L1, RRAGA, S1PR1, SDS, SEC23B, SEPHS2, SERBP1, SERPINA7, SFPQ, SGK1, SGK2, SH2D4A, SH3BP5, SLC16A10, SLC20A1, SLC22A23, SLC25A25, SLC26A1, SLC2A5, SLC35B1, SLC3A2, SLC43A1, SLC46A3, SLC66A2, SLPI, SPTAN1, SQLE, SQOR, SQSTM1, SREBF1, SRM, SRRM2, SRSF2, SRSF6, SRXN1, STBD1, STIP1, SULF2, TARS1, TAT, TBC1D14, TCEA3, TCP11L2, TFG, TFRC, THUMPD1, TIMM17A, TIMM9, TMEM218, TMEM41B, TNFRSF1A, TRMT61A, TSKU, TSLIG3A, TTPAL, TUBA4A, TUBB2A, TXNRD1, UAP1, UBD, UBQLN1, USP10, USP14, USP38, USPL1, UTP3, UTP4, WDR3, WDR43, WDR74, WDR77, WFDC2, YARS1, YPEL5, YTHDF2, YWHAG, YWHAZ, ZFR

Column: s12918-014-0093-3-S1.xlsx-Sheet1-Topic28
Caption: loss and maximum likelihood approach in a space of the number of topics between **1**  Additional file 1: Table S1Top 300 genes that represent each topic  Click here for file
Genes (262): A2M, ACKR3, ACTB, ACTN1, ADORA3, AIF1, AKR1B1, ANO6, ANXA1, ANXA2, ANXA3, ANXA5, AP1S2, APOBEC1, ARHGDIB, ARPC1B, BGN, BST2, BTG2, C1QA, C1QB, C1QC, C1R, C2, C4B, C5, C6, CAP1, CAPG, CASP1, CAV2, CCDC80, CCL21, CCL5, CD163, CD38, CD47, CD48, CD53, CD5L, CD68, CD74, CD83, CDKN1A, CFD, CFP, CHSY1, CKB, CLEC4F, CLIC1, CLIC2, CMPK2, CMTM7, COL14A1, COL1A1, COL1A2, COL3A1, COL4A1, COL5A2, COLEC11, COMT, CORO1A, COTL1, CRIP1, CSF1R, CST3, CTSS, CXCL1, CXCL10, CXCL16, CXCL9, CYRIB, DCN, DNASE1L3, DPYSL2, DTX3L, EDNRB, EEIG2, EMB, ENPP4, EPSTI1, EXO5, EZR, FABP4, FCER1G, FCGR1A, FCGR2B, FCGR3A, FCN1, FEZF2, FGL1, FGL2, FGR, FILIP1L, FLNA, FOLR2, GAS6, GBP2, GBP4, GLIPR1, GMFG, GNAI2, GNGT2, GPNMB, GRN, GSTA5, GZMA, HBB, HCK, HMOX1, HOPX, HPGDS, ICAM1, ICAM2, ID3, IFI27, IFI30, IFI35, IFI44, IFIT1, IFIT2, IFIT3, IFITM1, IFITM2, IFITM3, IFNGR1, IGFBP1, IGFBP3, IGFBP7, IGSF6, IL18, IL18BP, IL1A, IL1B, IQGAP1, IRF1, IRF7, IRF9, IRGM, ISG15, ITGB2, ITM2C, KLF6, LAPTM5, LBP, LCN2, LCP1, LDHB, LGALS1, LGALS3, LGALS3BP, LGALS9, LGMN, LHFPL6, LILRA5, LOXL2, LRAT, LST1, LTA4H, LY6E, LY86, LYVE1, MARCKS, MARCKSL1, ME1, MGP, MPEG1, MRC1, MX1, MX2, MYL12B, NAPSA, NPC2, NRROS, OASL, P2RY14, PARP12, PARP9, PDE4B, PDGFRA, PLA2G2D, PLA2G4A, PLAC8, PLD4, PLEK, PLSCR1, PLTP, PLVAP, PRKCB, PRSS23, PRXL2B, PSAP, PSMB10, PSMB8, PSMB9, PTGS1, PTPN6, PTPRC, PXDN, PYCARD, RAB32, RAC2, RAMP2, RARRES1, RHOB, RIGI, RIPK2, RNF213, RSAD2, RTN4, RTP4, S100A10, S100A4, S100A6, S100A8, S100A9, SERPINB9, SERPINH1, SGK1, SH3BGRL3, SHISA5, SIGLEC5, SKAP2, SLC15A3, SLC25A24, SLC25A4, SLC28A2, SLC40A1, SLC7A7, SLFN12, SLPI, SP110, SPARC, SPN, SRGN, STAT1, STAT2, STK10, TAGLN, TAGLN2, TAP1, TES, TIFA, TIMP1, TRIM5, TRIM6, TSPAN13, TSPAN3, TSPO, TXNIP, TYROBP, UBA7, UBD, UBE2L6, UNC93B1, UPP1, USP18, VASP, VCAM1, VIM, VOPP1, WIPF1

Column: s12918-014-0093-3-S1.xlsx-Sheet1-Topic29
Caption: loss and maximum likelihood approach in a space of the number of topics between **1**  Additional file 1: Table S1Top 300 genes that represent each topic  Click here for file
Genes (264): A2M, ABAT, ABHD4, ACAD10, ACAD9, ACOT4, ACSL3, ACSM5, ADGRG1, ADH4, ADK, AEN, AGMO, AGT, AKR7A3, ALDH1A1, ALDH1L2, ALDH6A1, APOA4, AQP7, ASPDH, ATF5, ATP6V1D, ATRN, AVPR1A, BTG2, C4B, CA2, CADM1, CADPS2, CASP3, CBS, CCND1, CCNG1, CD14, CD151, CDKN1A, CDKN1C, CELA1, CENPM, CGRRF1, CHCHD6, CIB2, CKAP2, CLYBL, COL18A1, COMMD3, COQ10A, COQ3, CP, CPOX, CPQ, CRAT, CSAD, CSNK2B, CXCL12, CYB5R3, CYP17A1, CYP1A1, CYP1A2, CYRIA, DDAH1, DDX39A, DOCK1, DPH5, DPYD, ECHS1, ENC1, EPCAM, EPHX1, EPS8L2, ERGIC1, EXTL1, F10, F12, FABP2, FADS1, FADS2, FAS, FAT1, FDX2, FGGY, FHIT, FRMD8, FTCD, FXYD1, GADD45G, GBE1, GBP4, GCAT, GDF15, GHR, GLRX3, GPHN, GPX2, GSS, GSTA5, GSTM3, GTSE1, H2AJ, H2BC9, H4C2, HACE1, HACL1, HAMP, HAPLN3, HDGFL3, HEBP2, HECTD1, HMGN3, HNRNPL, HSD17B2, HSDL2, HYOU1, ID1, IDI1, INHBC, INMT, INTS4, ISG15, ITIH1, ITIH4, JAM3, KLKB1, KYNU, LARGE1, LBP, LECT2, LGALS3BP, LHPP, LIMK2, LIPC, LMF1, LRBA, MACROD1, MAN2B1, MAP3K20, MASP1, MAT1A, MDM2, MGMT, MIX23, MOK, MPST, MRPL49, MRPL53, MRPL57, MRPS18B, MRPS25, MRPS34, MRPS7, MTMR7, MYO1D, NFE2L2, NHEJ1, NME1, NNT, NOX4, NR1I3, NRG1, NUDT5, NUP205, NUPR1, OAT, OPLAH, OSTC, P2RY2, PC, PCCA, PCCB, PCP4L1, PCSK6, PCSK7, PDIA4, PDK1, PERP, PHLDA2, PHLDA3, PIAS3, PIK3C2G, PIP4P2, PKLR, PLK2, PLN, PLPP3, PMM1, PNPLA7, POLG2, PRODH, PTPRD, PXDC1, PXMP2, RAB13, RB1, RBCK1, RBM43, RBP7, RCAN2, RCBTB2, RHOB, RMND5B, RNASE4, RPP21, RPRM, RRN3, SCD, SCFD2, SCRIB, SDF2L1, SDS, SEL1L, SERPINA4, SERPINA7, SETD6, SEZ6, SGCB, SHLD2, SIL1, SKAP2, SLC10A1, SLC20A1, SLC25A21, SLC27A5, SLC3A2, SLC5A6, SLC66A2, SLC6A13, SLCO2B1, SND1, SPCS1, SPRYD4, SPTBN2, SRXN1, SSR3, STAC3, SUCLG2, SULF2, SULT1B1, TARDBP, TBCB, TFR2, TIMM17A, TIMM8B, TINF2, TKFC, TMEM106B, TMEM120A, TMEM163, TMEM219, TMEM41B, TOMM6, TPM3, TRAF4, TSPO, TUBGCP2, TYMS, UBA5, UBAC1, UGT2B7, UMPS, VDAC2, VPS13B, VPS36, ZMAT3

Column: s12918-014-0093-3-S1.xlsx-Sheet1-Topic30
Caption: loss and maximum likelihood approach in a space of the number of topics between **1**  Additional file 1: Table S1Top 300 genes that represent each topic  Click here for file
Genes (244): A2M, ABCG5, ABCG8, ABHD2, ABTB2, ACOT4, ACSM2A, ACSM3, ACSM5, ACY3, ADAP2, ADH7, ADORA2B, AHCTF1, AKR1C1, ALDH1B1, AMMECR1L, ANGPTL4, AOX1, APOA5, AQP8, ARHGAP24, ATF4, ATP1B1, B3GNT2, BAIAP2L1, BCAR3, BCL6, BHLHE40, BIRC2, BTG2, C6, CAVIN3, CCDC117, CCDC126, CCND1, CD14, CD63, CDC73, CDH17, CDKN1A, CEBPA, CEBPB, CHKA, CIB2, CIDEA, CISH, CITED2, CLIC2, CMC1, COMT, COQ10B, CPEB2, CPT1A, CREM, CROT, CRYL1, CXCL1, CXXC5, CYP7A1, CYP8B1, DACT2, DAPK1, DDHD1, DDIT4, DIXDC1, DNAJB1, DNAJB9, DUSP1, EDNRA, EFNA1, EPHX2, ERRFI1, EVA1A, FAM111A, FAM117B, FGF21, FMO3, G0S2, G6PC1, GADD45A, GADD45G, GCK, GLCCI1, GNE, GNL3, GOT1, GPR146, GPT, GREM2, H1-0, HACL1, HAMP, HBB, HERPUD1, HES1, HES6, HEXIM1, HHEX, HJV, HMG20B, HMGCR, HSD3B7, HSPA1B, ID2, IDI1, IER3, IFIT1, IGFBP1, IL4R, IL6R, INMT, INSIG2, IP6K2, IRF1, JUN, KANK1, KCNK5, KLF10, KLF3, KLF9, LGALSL, LIMS2, LINGO4, LRRC8B, MAD2L1BP, MAFB, MAP3K1, MAPK14, MARVELD1, MDFIC, ME1, MFSD2A, MGLL, MLC1, MMD2, MSMO1, MYC, MYD88, NAMPT, NAT8, NET1, NFE2L2, NFIL3, NOCT, NQO1, NR0B2, NR1I3, NR3C1, NT5E, NTF3, NUAK2, NUDT4, NUP62, NUP98, OAF, ONECUT1, OSBPL11, P2RY2, PALMD, PARP16, PAWR, PDE4B, PDIA5, PDZRN3, PER2, PFKFB1, PHF23, PIK3R1, PLK2, PPARGC1B, PPP1R15B, PPP1R3B, PPP1R3C, PRELID2, PRKAA2, PRKAB1, R3HDM2, RAB33B, RAPGEF4, RARRES1, RBM47, RCAN1, REEP6, RETSAT, RGS3, RHPN2, RIN2, RNF19A, RNF217, RPRM, RREB1, RTP3, S100A9, SCD, SDC4, SDR42E1, SDS, SEPHS2, SEZ6, SGK1, SGK2, SLC19A2, SLC25A25, SLC27A5, SLC38A2, SLC6A6, SLPI, SNX11, SOCS2, SQOR, SREBF1, SRSF4, STAC3, STARD13, STARD4, SULT1C2, TAT, TBC1D14, TCN2, TFRC, TIFA, TLE1, TMCC3, TMEM39A, TNFAIP2, TOB2, TRAK1, TRIB3, TRIM14, TSC22D3, TSKU, TUBA4A, UAP1, UBD, USP2, USP38, UTP3, VGLL4, WFDC2, WSB1, XBP1, XIAP, ZFP36L1

Column: s12918-014-0093-3-S1.xlsx-Sheet1-Topic31
Caption: loss and maximum likelihood approach in a space of the number of topics between **1**  Additional file 1: Table S1Top 300 genes that represent each topic  Click here for file
Genes (226): A1BG, A2M, ABCB4, ABCG5, ABCG8, ABHD2, ABTB3, ACMSD, ACOT12, ACOT4, ACSL4, ACSL5, ACSM2A, ACSM3, ACSM5, ACSS2, ACY3, ADCK5, ADH1A, ADH4, ADH7, AIG1, AKR1C1, AKR1D1, AKR7A3, ALCAM, ALDH1A1, ALDH1B1, ALDH1L2, ANGPTL4, AOX1, AQP9, ARL6IP1, ASPG, AVPR1A, BCKDHB, BST2, C6, CAVIN3, CD14, CD63, CDC50B, CDH17, CELA1, CHMP4C, CIB2, CITED2, CMC1, COMT, CREM, CROT, CRYBG2, CSAD, CSRP2, CTF1, CTPS2, CXCL12, CYP17A1, CYP1A2, CYP51A1, DAO, DDHD1, DHRS7, DPT, DSC2, DSG2, DUOXA1, DUSP1, EBP, ECH1, ECI1, EDEM1, EFNA1, EHHADH, ELOVL2, ELOVL6, ENPP2, EPHX1, EPHX2, ETHE1, FABP2, FABP7, FADS1, FADS2, FAM111A, FAM89A, FBXO3, FDX1, FLVCR2, FMO1, FMO3, FYCO1, FZD4, GADD45G, GAS6, GLS2, GNMT, GPAT4, GPT, GPT2, GSTA5, GSTK1, GSTM2, H2BC9, HACD2, HACL1, HAL, HAMP, HAO2, HBB, HSD11B1, HSD11B2, HSD17B2, HSD3B7, HSPB1, IDH2, IDI1, IFIT1, IFITM3, IGFALS, IGFBP1, IL33, INMT, INSIG2, IVD, KLF10, KRT8, LECT2, LIPA, LRTM2, LTC4S, MAFB, MARVELD1, ME1, MIOX, MLC1, MMD2, MSH3, MSMO1, MTMR7, MTTP, NAT8, NFIX, NFKBIZ, NIM1K, NOCT, NOX4, NQO1, NR1I3, NUCB2, NUPR1, OAT, OMD, ORM1, OSGIN1, PCP4L1, PDIA5, PDK4, PFKFB1, PGRMC2, PHYH, PIP4P2, PIR, PKLR, PLAAT3, PLBD1, PLEKHB1, PNPLA3, POLG2, PPP2R1B, PRIM1, PRLR, PRODH, PRODH2, PSMB8, PSMB9, PTGIS, PTGR1, R3HDM2, RAB30, RBP1, RCAN2, RETREG1, RETSAT, RGS3, RTN4, SCD, SDC1, SDS, SEPHS2, SERPINA6, SERPINA7, SEZ6, SGK1, SLC13A5, SLC22A5, SLC22A8, SLC25A25, SLC27A5, SLC2A5, SLC46A1, SLC6A13, SLC6A6, SLPI, SNRNP25, SPINK1, SQLE, SQOR, SRD5A1, ST8SIA3, STAC3, STS, SULT1A1, TAT, THUMPD1, TKFC, TM7SF2, TMEM176A, TMT1B, TNFRSF9, TOR3A, UBD, UPB1, VNN1, WFDC2, XPNPEP2

Column: s12918-014-0093-3-S1.xlsx-Sheet1-Topic32
Caption: loss and maximum likelihood approach in a space of the number of topics between **1**  Additional file 1: Table S1Top 300 genes that represent each topic  Click here for file
Genes (249): A2M, ABCA8, ABCB4, ABCG5, ABCG8, ACACA, ACADSB, ACLY, ACOT12, ACOT4, ACSF2, ACSL5, ACSM2A, ACSM3, ACSM5, ACY3, ADH4, ADH7, ADIPOR2, ADORA2B, AIG1, AKR1C3, AKR1D1, AKR7A3, ALDH1A1, ALDH1B1, ALDH1L2, ALOX15, AOX1, APCS, APOA4, BBOX1, BCKDK, BHLHE40, C4B, C6, CASP6, CAV2, CAVIN3, CD14, CDH17, CEPT1, CERS2, CHMP4C, CIDEA, CLDN1, CLIC2, CLU, CNN3, COMT, COPG1, COQ10B, CPT1A, CREM, CROT, CRY1, CRYL1, CSAD, CSRP1, CTSL, CYP17A1, CYP1A2, CYP27A1, CYP2E1, CYP7A1, CYP8B1, DAP, DDAH1, DDC, DDHD1, DECR1, DECR2, DHCR7, DNAJB11, DPT, DRAM2, DUSP1, DUSP6, ECH1, ECI1, EDEM1, EFNA1, EHHADH, ELOVL5, ELOVL6, EPHX1, ERGIC1, ETHE1, EXTL1, FABP7, FADS1, FADS2, FAM111A, FGGY, FGL1, FLCN, FMO1, FUS, G6PC1, G6PD, GABARAPL1, GADD45G, GBE1, GCDH, GOT1, GPD1, GPI, GSTA5, GYS2, HAL, HAMP, HAO1, HAO2, HBB, HERPUD1, HES1, HES6, HEXB, HMGCS1, HPRT1, HSD17B2, HSD3B7, HSDL2, IDI1, IFITM3, IGFALS, IGFBP1, IGFBP2, IL33, INMT, IP6K2, IRS2, KHK, KLHL24, KLKB1, LBP, LCMT1, LGALS9, LINGO4, LIPA, LRRC59, LRRC8B, MAFB, MAPKAPK2, MARVELD1, MDH1, ME1, MFSD2A, MGAT4B, MGLL, MID1IP1, MPST, MSMO1, MTMR7, NOCT, NQO1, NR0B2, NR1D1, NR1I3, NSDHL, NUDT4, OAF, OAT, ONECUT1, OSBPL11, OSGIN1, OTUB2, P2RY2, PC, PDHB, PDK1, PER2, PERP, PFKFB1, PGPEP1, PHLDA3, PIR, PKLR, PLA2G12A, PLEKHB1, PLIN2, PMVK, PNPLA3, PNPLA7, PPA1, PPIF, PPP1R14A, PPP1R3B, PRKACA, PRXL2A, PSMB9, PTPRF, PYGL, R3HDM2, RAB30, RADIL, RAPGEF4, RCAN1, RETREG1, RETSAT, RPP21, SCD, SDR42E1, SDS, SEC61A1, SECISBP2L, SERPINA7, SGK1, SH3BP5, SHMT2, SLC13A3, SLC16A10, SLC16A7, SLC22A5, SLC25A25, SLC27A2, SLC27A5, SLC2A5, SLC35B1, SLC39A4, SLC40A1, SLC43A1, SLC46A1, SLC6A13, SQLE, SREBF1, SRPRA, SSR3, STAC3, SURF4, TAT, TFR2, TFRC, THRSP, TKFC, TKT, TLE1, TM6SF2, TMEM106B, TMEM176A, TMEM176B, TNFRSF9, TRIM5, TSPAN31, TSPYL4, UGP2, VKORC1, VNN1, XKR8

Column: s12918-014-0093-3-S1.xlsx-Sheet1-Topic33
Caption: loss and maximum likelihood approach in a space of the number of topics between **1**  Additional file 1: Table S1Top 300 genes that represent each topic  Click here for file
Genes (274): A2M, ABCB4, ABCD3, ABHD1, ABHD15, ABHD16A, ABHD6, ABLIM3, ABTB3, ACAA2, ACAD11, ACADL, ACADM, ACADS, ACADVL, ACAT1, ACBD6, ACO1, ACO2, ACOT1, ACOT12, ACOT2, ACOT4, ACOT7, ACOT8, ACSL1, ACSL3, ACSL4, ACSM2A, ACSM5, ACSS2, ADCK5, ADH1A, ADH4, AHR, AIG1, AKR7A3, ALCAM, ALDH1A1, ALDH3A2, ALDH4A1, ALPL, ANGPTL4, ANKRD28, AQP8, ASS1, ATP6V1E1, AVPR1A, BBS2, BFAR, CA2, CADM1, CAPRIN1, CCND1, CDH1, CHCHD10, CHKB, CHN2, CHPT1, CIAO2B, CIDEA, CITED2, CLDN1, CLPX, CMBL, CMTM8, COLQ, COQ8A, CPT1A, CPT1B, CPT2, CRAT, CREB3L3, CRELD2, CROT, CXCL1, CXCL11, CYP17A1, CYP7A1, CYP8B1, DACT2, DAG1, DDAH1, DECR1, DECR2, DEF8, DHDDS, DHRS4, ECH1, ECI1, ECI2, EHHADH, ELOVL6, EMC6, ENC1, EPHX2, ERGIC2, ETFB, ETFDH, FABP1, FABP7, FBXW2, FDX1, FERMT2, FGF21, FITM2, FMO3, G0S2, GADD45A, GALE, GCK, GK, GLRX, GOT1, GPCPD1, GPD1, GPD2, GRPEL1, GTF2B, GYS2, HACL1, HADH, HADHB, HAMP, HAO2, HDC, HECTD1, HES6, HIBCH, HJV, HMGCL, HMGCR, HMGCS1, HMGCS2, HSD17B10, HSD17B4, HSDL2, HSPA1B, IER3, IGFBP1, IL4R, IMPA2, INPP1, KLF10, KLF11, KLKB1, LACTB2, LAP3, LARP1B, LIMS2, LIN7A, LPCAT3, LRRFIP1, MANF, MAP7D1, MBD2, MBL2, MCRIP2, MDFIC, ME1, MGLL, MLYCD, MOCS2, MOSPD2, MPC2, MTTP, MYD88, MYO5B, NABP1, NBN, NFKBIB, NIM1K, NOCT, NQO1, NR1I3, NR2C1, NR3C1, NT5E, NUDT7, OAF, OPLAH, OPTN, PALMD, PANK1, PCTP, PDIA4, PDK4, PDP2, PECR, PEX11A, PEX14, PEX16, PEX19, PGRMC2, PHYH, PKDCC, PKLR, PLBD1, PLEKHB1, PLIN2, PNPLA2, PNPLA8, POLG2, POR, PPCS, PPIB, PPM1K, PPP1R3B, PPP1R3C, PPP2R2D, PRKAB1, PTGR1, PTPA, PXMP4, RAB30, RAB38, RAB9A, RAPGEF4, RARRES1, RASSF3, RB1, RBPMS, RCAN1, RETREG1, RETSAT, RNPS1, RTN4RL1, RXRG, S1PR1, SAR1B, SCARB2, SCD, SDF2L1, SDS, SEC14L2, SGMS1, SLC22A23, SLC22A5, SLC25A20, SLC25A22, SLC25A33, SLC25A42, SLC27A2, SLC2A2, SLC37A4, SLC39A14, SLC4A4, SLC6A13, SMOX, SORL1, STAC3, STAT3, STBD1, SUCLG1, TBL1XR1, TFAM, TGM2, THUMPD3, TIMM9, TM4SF4, TMEM120A, TOR3A, TP53I13, TPST1, TPST2, TST, TTR, TXNIP, TYSND1, UGDH, UGP2, USP10, VNN1, WHAMM

Column: s12918-014-0093-3-S1.xlsx-Sheet1-Topic34
Caption: loss and maximum likelihood approach in a space of the number of topics between **1**  Additional file 1: Table S1Top 300 genes that represent each topic  Click here for file
Genes (262): ACYP1, ACYP2, AKIRIN1, AKR1D1, AMD1, ANKRD17, ANKRD49, AP1AR, ARGLU1, ARHGAP12, ARID4B, ARMC1, ATE1, ATF1, AZIN1, BCAR3, BCOR, BLOC1S4, BPNT1, CACYBP, CCDC25, CCNYL1, CDK7, CDK9, CEBPG, CFH, CFHR1, CFL2, CHKA, CHORDC1, CKAP5, CLCN3, CLEC14A, CNIH4, CNOT6L, CNOT7, COQ10B, CPEB2, CPNE8, CPOX, CRBN, CSNK2A1, CSTF2T, CTPS1, CTR9, CXADR, CYP20A1, DBR1, DBT, DCTN5, DCUN1D5, DDX20, DDX24, DDX50, DDX52, DEPDC7, DHX9, DNAJB9, DPH5, DR1, DYNC1LI2, DYRK2, EED, EIF3A, EIF3M, EIPR1, ESF1, EXOSC9, FASTKD3, FBXO11, FBXO30, FBXO33, FEM1C, FKBP3, FMR1, FNDC3A, FRK, GABPA, GCLM, GIN1, GLCE, GMPS, GNL2, GNL3, GOPC, GPBP1, GSTA5, HACE1, HCCS, HELLS, HEXIM1, HOOK1, HSPA14, IK, IWS1, KCTD5, KCTD6, KIN, KRIT1, KRR1, KTI12, LAP3, LIN54, LRRC8B, LTV1, LUC7L3, MAGOH, MARK3, MARS2, MCM4, MDFIC, MEMO1, METTL14, MEX3C, MGAT2, MID1IP1, MOSPD2, MPHOSPH10, MPHOSPH8, MRPL49, MTX2, NAA15, NABP1, NADK2, NBN, NCK1, NDUFAF4, NGRN, NIFK, NIP7, NMD3, NOCT, NOP58, NRIP1, NSMCE3, NTMT1, NUP153, NUP35, NUP54, OTUD1, PACSIN2, PCGF6, PCNP, PELO, PGAM5, PGPEP1, PHOSPHO2, PIP4P2, PIR, PKN2, PNO1, PNRC2, POLR2D, PPAT, PPP1CB, PPP1R2, PPP1R8, PPP2R2D, PPP3CA, PPRC1, PRPF38A, PSMD12, PTPN12, PTPN21, PUM2, RAB21, RAB33B, RAD17, RANBP2, RANBP6, RAPGEF4, RASSF6, RBM12, RBM3, RBMS1, RDH14, RHPN2, RIOK2, RNF111, RNF138, RNF139, RNF2, RNMT, RNPC3, RPE, RPUSD2, RRN3, RSL24D1, SCAF11, SERINC1, SFPQ, SGK1, SH3BGRL, SHC1, SLBP, SLC25A16, SLC30A7, SMC2, SPART, SPPL2A, SRP54, SRSF10, SRSF11, SRSF5, SSB, STEAP4, TADA2B, TAF1D, TANK, TBK1, TBPL1, TCERG1, TCP11L2, TDP2, TENT4B, TERF2IP, TGIF1, TGS1, THOC1, THUMPD1, TMEM11, TMEM185B, TMEM33, TOB1, TOMM20, TP53BP2, TRA2B, TRIM27, TRMT10C, TRNT1, TSG101, TSPYL1, TTC8, UAP1, UBE2D2, UBE2Q2, UBN1, UBR7, UPF3B, USP1, USP10, USP25, USP3, USP33, USP38, USPL1, UTP3, VPS13B, VPS37A, WBP11, WDR3, WDR45B, WDR77, WSB1, WTAP, WWC1, XPOT, YARS2, YME1L1, YTHDF2, ZCRB1, ZFAND5

Column: s12918-014-0093-3-S1.xlsx-Sheet1-Topic35
Caption: loss and maximum likelihood approach in a space of the number of topics between **1**  Additional file 1: Table S1Top 300 genes that represent each topic  Click here for file
Genes (256): ABCA1, ACSL3, ACSL4, ACYP2, AHR, AKAP13, AKR1D1, AMD1, ANKRD17, AP1AR, API5, ARHGAP12, ARL8B, ATE1, ATL2, AZIN1, BCLAF1, BCOR, BPNT1, CACYBP, CAPRIN1, CAST, CBX1, CCNL2, CDC73, CDH2, CEBPG, CFH, CFHR1, CHORDC1, CHUK, CKAP5, CLCN3, CLEC14A, CLK1, CLK4, CNIH4, CNOT6L, CNOT7, COX15, CPEB2, CPNE8, CPOX, CRBN, CSNK2A1, CTR9, CYFIP1, CYP20A1, DBT, DCUN1D5, DDB1, DDX17, DDX3X, DEPDC7, DHX36, DHX9, DIXDC1, DLD, DNAJB9, DSC2, DST, DYNC1H1, DYNC1LI2, DYRK2, EGF, EIF3A, EIF3M, EPRS1, EPS15, ETS1, EXOC5, FAM111A, FAM91A1, FAT1, FBXO11, FCHSD2, FMR1, FNDC3A, FRK, FYCO1, GANAB, GCLM, GHR, GIN1, GNAI3, GPBP1, HACE1, HAMP, HECA, HECTD1, HELLS, HERC3, HERC4, HNRNPH1, HNRNPK, HOOK1, IARS1, IDS, IK, ITGB1, KANK1, KDM1B, KLHL24, KLHL7, LACTB2, LAP3, LGR4, LRBA, LRRC40, LRRC8B, LRRC8D, LUC7L2, LUC7L3, LYPLA1, MAN1A2, MANBA, MARK3, MEMO1, MET, MEX3C, MFAP3, MGAT2, MOSPD2, MPDZ, MPHOSPH8, MTMR4, MTX2, MYCBP2, NAA15, NADK2, NBN, NDFIP2, NLN, NRIP1, NSMCE3, NT5DC1, NUP153, OGT, P2RY1, PACSIN2, PANK1, PARP1, PCGF6, PCMTD2, PCNP, PDE3B, PGPEP1, PIP4P2, PIR, PKN2, PNPLA8, PNRC2, POGLUT3, PPAT, PPP1CB, PPP3CA, PPP4R2, PPP4R3B, PRKD3, PSMD12, PTPN3, PUM2, RAB21, RANBP2, RANBP6, RAPGEF4, RB1, RB1CC1, RBM12B, RBM25, RBM3, RBMS1, RDH14, RDX, REV3L, RMDN2, RNF139, RNF141, RNF2, RNPC3, RPE, SCAF11, SERINC1, SERINC5, SF3B1, SFPQ, SGPL1, SGPP1, SH3BGRL, SH3D19, SHC1, SIT1, SLBP, SLC22A23, SLC25A16, SLC38A2, SLC41A2, SMC2, SMC4, SORBS2, SPART, SPPL2A, SPTAN1, SPTBN1, SRP54, SRRM2, SRSF1, SRSF10, SRSF11, SRSF5, SRSF6, STAG2, STEAP4, SUMF1, TBC1D15, TCP11L2, TENT4B, TFRC, TGS1, TMED5, TMEM106B, TMEM123, TMEM33, TMEM47, TNKS2, TOB1, TP53BP2, TRA2B, TRIO, TRNT1, TSPYL1, TTC8, TUT4, UBE2D2, UBE2Q2, UBN1, UBR1, UBR5, USP1, USP25, USP33, USP9X, VPS13B, WASL, WWP1, XIAP, XPO1, XPOT, YARS2, YME1L1, ZBTB20, ZFC3H1, ZFHX3, ZFR, ZFYVE26, ZRANB2

Column: s12918-014-0093-3-S1.xlsx-Sheet1-Topic36
Caption: loss and maximum likelihood approach in a space of the number of topics between **1**  Additional file 1: Table S1Top 300 genes that represent each topic  Click here for file
Genes (279): ABHD14B, ACSL3, ACSS2, ADGRG6, AHCY, AKR1C3, AKR7A3, ALYREF, ANP32B, ANP32E, ANXA1, ANXA2, ANXA5, APOA5, ARHGAP11A, ARL6IP1, ASF1B, ASPM, ATF5, ATR, AURKA, AURKB, BCAP29, BEX3, BLMH, BUB1, BUB1B, BUB3, CA2, CBX5, CCDC80, CCNB1, CCND1, CCNE2, CCNF, CCNG2, CD14, CD151, CDC20, CDCA2, CDCA8, CDH17, CDK1, CDK2AP2, CDKN2C, CDKN3, CDT1, CELA1, CENPF, CENPK, CENPL, CENPN, CENPW, CEP20, CHEK1, CHID1, CHPT1, CKAP2, CKAP5, COL1A1, COL1A2, COL4A1, COL5A2, CSRP1, CSRP2, CUEDC2, CYP1A1, CYP1A2, CYP26A1, CYP27A1, DAB2, DCN, DDC, DDX39A, DDX39B, DEK, DLGAP5, DNAJC9, DPYSL2, DSCC1, DTYMK, ECT2, EMP1, EPHX1, ERP29, ESM1, ESPL1, EZH2, EZR, FABP2, FADS2, FAM111A, FAM3C, FBN1, FBXO5, FEN1, FLNA, FOXM1, FUS, GCA, GINS4, GMNN, GPSM2, GPT, GTSE1, H1-0, H1-10, H2AJ, H2AX, H2BC9, HAMP, HAT1, HAUS4, HELLS, HIRIP3, HLTF, HMGN1, HMGN3, HMMR, HNRNPH1, HNRNPH3, HNRNPL, ID1, ID3, IDH2, IGF1, IGFALS, IGFBP3, IQGAP3, ITGB3BP, JPT1, JUN, KIF11, KIF18B, KIF20A, KIF20B, KIF22, KIF2C, KIF4A, KIFC1, KNSTRN, KNTC1, LCMT1, LGALS1, LGALS2, LIG1, LOXL2, LRAT, LRRC40, LSM3, LSM4, LTA4H, LYPLA1, MAD2L1, MAP4K4, MARCKSL1, MAT1A, MBOAT1, MCM2, MCM3, MCM4, MCM6, MCM7, MELK, MGMT, MMS22L, MND1, MTHFD1, MYEF2, MYH10, MYL9, NASP, NCAPD2, NCAPH, NDE1, NFE2L2, NFKBIZ, NME1, NUCKS1, NUF2, NUP155, NUP205, NUP37, NUP93, NUPR1, NUSAP1, PBK, PCNA, PLK1, PLK2, PLK4, POLD4, POLE, POLR3G, PRC1, PRIM1, PRSS23, PRTFDC1, PSAT1, PSPC1, PTGR1, PTTG1, PXDN, RACGAP1, RAD21, RAD51, RAN, RBBP7, RBM3, RBMX, REEP4, RFC2, RFC3, RFC4, RFC5, RGN, RNASEH2A, RNF26, RPA2, RPA3, RTN4, S100A10, SACK1D, SAXO6, SERPINA11, SERPINH1, SH3BGRL, SIAE, SIVA1, SKA1, SLBP, SLC39A10, SLC6A6, SLC6A9, SLPI, SMC2, SMC4, SNRPA, SPAG5, SPC25, SRSF1, SRXN1, SUV39H1, SYTL2, TACC3, TAGLN, TAGLN2, TBC1D31, TCEAL9, TDO2, TKT, TMEM9, TNFRSF11B, TNFRSF9, TNFSF13, TOP2A, TOPBP1, TPM2, TPM4, TRA2B, TRIM59, TTK, TUBB, TUBB6, TUBG1, TUBGCP2, TUSC3, TYMS, UBE2C, UBE2T, USP1, VANGL1, VEPH1, VIM, WEE1, XPO1, YWHAH, ZDHHC2, ZWILCH

Column: s12918-014-0093-3-S1.xlsx-Sheet1-Topic37
Caption: loss and maximum likelihood approach in a space of the number of topics between **1**  Additional file 1: Table S1Top 300 genes that represent each topic  Click here for file
Genes (268): ABHD17A, ACOT13, ACOT9, ACYP1, ADCK5, ADSL, AGPAT2, AKR7A3, ALKBH3, ALYREF, AP2S1, ATP5IF1, AUP1, AURKAIP1, BABAM1, BCL7C, BCS1L, BET1, BLOC1S1, BOLA1, BOLA3, BORCS8, BUD23, CCT2, CCT5, CCT7, CCT8, CDC34, CDIPT, CDK2AP2, CEP19, CGRRF1, CHCHD3, CHCHD5, CHCHD6, CHID1, CHURC1, CIAO2B, CIDEA, CISD3, CMC1, CNIH4, COA3, COA8, COMMD6, COPS5, COQ5, COQ9, COX17, CRELD2, CSRP2, CUTA, DCTN3, DDOST, DDX39A, DGAT1, DHRS4, DHRS7B, DNAJB11, DNAJC3, DNLZ, DPH5, DPY30, DRAP1, DTD1, DTYMK, DUSP11, EBNA1BP2, ECI1, ECSIT, EEF1D, EIF1B, EIF3L, EMC8, ERGIC2, ERP29, EXOSC4, EXOSC5, FBL, FDX2, FKBP11, FKBP3, FKBP4, FLAD1, FXN, GADD45GIP1, GET3, GFER, GLRX2, GLRX3, GNG12, GRPEL1, GSR, GSTA5, H2AJ, HDDC3, HIKESHI, HMBS, HMGN3, HSCB, HSPB1, HSPE1, HTATIP2, IDH3G, IFT20, IGBP1, IMPDH2, ITGB1BP1, JOSD2, KGD4, KRTCAP2, LAGE3, LAS1L, LSM4, LYRM2, MANF, MAP2K2, MCRIP2, MECR, MESD, METTL5, MGLL, MGMT, MIX23, MOCS2, MOSPD3, MRPL1, MRPL11, MRPL13, MRPL14, MRPL16, MRPL17, MRPL18, MRPL19, MRPL20, MRPL21, MRPL22, MRPL23, MRPL24, MRPL27, MRPL28, MRPL32, MRPL35, MRPL38, MRPL42, MRPL45, MRPL46, MRPL48, MRPL49, MRPL53, MRPL54, MRPL55, MRPL58, MRPS12, MRPS18A, MRPS18B, MRPS23, MRPS25, MRPS28, MRPS30, MRPS33, MRPS34, MRPS35, MRPS7, MRPS9, MSRB1, MTERF3, NAA38, NANS, NDUFA2, NDUFA8, NDUFAB1, NDUFAF3, NDUFB10, NDUFB7, NDUFS3, NDUFS4, NFU1, NME1, NSMCE1, NUBP1, NUBP2, NUCB2, NUDT5, NUDT7, OCEL1, OLA1, OSTC, PA2G4, PARL, PDCD5, PDZD11, PFDN1, PFDN5, PFDN6, PIR, PLPP5, PMM2, PMPCB, POLR2F, PPA1, PPIL3, PPP1R14A, PRPSAP1, PSMB4, PSMC3, PSMC5, PSMD1, PSMD13, PSMD14, PSMD4, PSMD9, PSMG4, RANGRF, REXO2, RTCA, SAMM50, SCAMP4, SCAND1, SCO1, SDF2L1, SF3B5, SKIC8, SLC35B1, SLIRP, SNRPD2, SPRYD4, SRM, SRP19, SRP9, SSR2, STOML2, SWI5, SYS1, TAF10, TBCB, TFAM, TIMM13, TIMM21, TIMM8B, TIMM9, TIMMDC1, TINF2, TMED3, TMED9, TMEM126A, TMEM147, TMEM160, TMEM238, TMEM97, TOMM5, TOMM6, TOMM7, TOR1A, TUBG1, UBA5, UBE2E2, UBFD1, UBL5, UBXN1, UCHL5, UFSP2, UMPS, UXT, WDR18, WDR83OS, YBX3, ZNRD2

Column: s12918-014-0093-3-S1.xlsx-Sheet1-Topic38
Caption: loss and maximum likelihood approach in a space of the number of topics between **1**  Additional file 1: Table S1Top 300 genes that represent each topic  Click here for file
Genes (250): AASS, ABHD17C, ACAA2, ACADL, ACADM, ACAT1, ADK, AFM, AGMO, AGT, ALCAM, ALDH2, ALDH3A2, ALDH4A1, ALDH7A1, ANGPTL4, APCS, APOA5, APOC2, APOM, AQP8, AQP9, ARL6IP1, ARL9, ARPC2, ARPC3, ASGR2, ATP5F1A, ATP5F1B, ATP5F1C, ATP5F1D, ATP5MC3, ATP5ME, ATP5MG, ATP5PB, ATP6V0C, ATP6V0D1, ATP6V0E1, AZGP1, BAAT, BCKDHB, BDH1, BSG, C4BPA, C4BPB, C8A, C8B, C8G, C9, CALM1, CALR, CD47, CDC50A, CDK2AP2, CFI, CHCHD10, CNBP, COL18A1, COX6C, COX7C, CPB2, CPQ, CREB3L3, CRIP2, CRP, CSRP1, CTSB, CTSC, CYB5A, DAP, DAZAP2, DDT, DECR1, DNAJC3, DPT, DRAM2, DUSP1, EBP, ECHS1, ECI1, ECI2, EFNA1, F10, F11R, F12, F5, FADS1, FAH, FBP1, FGL1, FKBP2, GAMT, GAS2, GBE1, GCSH, GHITM, GJB1, GLO1, GLUD1, GM2A, GOT2, GPX4, GRHPR, GSTK1, GSTM2, HADH, HAGH, HAMP, HAO2, HDLBP, HMGCS2, HMGN1, HNRNPH1, HPN, HSD17B10, HSD17B11, HSD17B12, HSD17B4, HSP90AB1, HSPA5, HTRA1, IFITM3, IGF1, INSIG2, ITIH1, ITM2B, KDELR1, KHK, KLKB1, LAPTM4A, LCAT, LECT2, LIPA, LITAF, LMAN2, MASP2, MCFD2, METTL9, MGST2, MORF4L2, MPC1, MPC2, MYL12B, MYL6, NDRG2, NDUFA1, NDUFA6, NDUFB9, NDUFC1, NDUFS7, NDUFV1, NINJ1, NIT1, NIT2, NPTN, OAT, OAZ1, OTC, PAH, PAPSS2, PARK7, PCBD1, PCYT2, PDIA3, PDLIM1, PECR, PFN1, PNP, PNRC1, PON1, PON3, PPDPF, PPIB, PRDX4, PRELID1, PROC, PSMB1, PSMB7, PSMD8, PTMS, PTTG1IP, PXMP2, RAB2A, RAC1, RARRES2, RBP1, RCL1, RETSAT, RGN, RHOB, RIDA, RNASE4, RPN2, RPS6, SAA4, SARAF, SAT1, SDCBP, SDF2L1, SDHA, SDHB, SEC61B, SERBP1, SERINC3, SERP1, SERPINA10, SERPINA6, SERPIND1, SERPINF1, SERPINF2, SERPING1, SLC22A1, SLC22A7, SLC25A1, SLC25A3, SLC2A2, SLC67A1, SMPD1, SPCS2, SPINK1, SPINT2, SPP2, SSR3, STARD10, SURF4, TALDO1, TGFBI, THRSP, TM4SF4, TMED10, TMED2, TMEM205, TOB1, TRAM1, TRMT112, TUBA4A, TUBB2A, TXNDC17, TXNL1, UGP2, UGT2B15, UPB1, UQCRQ, VAMP7, VCP, VKORC1, XBP1, YWHAE, YWHAQ, ZFAND6

Column: s12918-014-0093-3-S1.xlsx-Sheet1-Topic39
Caption: loss and maximum likelihood approach in a space of the number of topics between **1**  Additional file 1: Table S1Top 300 genes that represent each topic  Click here for file
Genes (254): AADAC, ABHD14B, ABHD17A, ACAA2, ACAD11, ACADM, ACADSB, ACAT1, ACSL1, ACSS2, ADH1A, ADHFE1, ADK, AFM, AGMO, AGXT2, AHCY, ALDH1A1, ALDH2, ALDH3A2, ALDH4A1, ALDH6A1, ALDH7A1, ALDOB, AMY1A, ANPEP, AOX1, APOA2, APOA5, APOB, APOC2, AQP8, AQP9, ARG1, ASGR2, ASL, ASS1, ATP1A1, AZGP1, BAAT, BBOX1, BCKDHB, BDH1, BHMT2, BTG1, C4B, C4BPA, C4BPB, C5, C6, C8A, C8B, C9, CBS, CDO1, CEACAM1, CFB, CFI, CHDH, CLCN4, CMBL, COL18A1, COQ8A, CP, CPB2, CPS1, CPT1A, CREB3L3, CRP, CSAD, CTDSP1, CTH, CTSC, CYB5A, CYB5R3, CYP1A2, CYP26A1, CYP27A1, CYP2E1, CYP51A1, DAP, DDC, DDT, DECR1, DGAT2, DHCR7, DHRS3, DPT, ECHS1, EHHADH, EI24, ELOVL5, ENPP2, EPHX1, ETNK2, F10, F12, F5, FADS2, FAH, FBP1, FGL1, FKBP8, FMO3, FTCD, G6PC1, GAMT, GCDH, GCGR, GDA, GJB1, GK, GLUD1, GNA12, GNMT, GPD1, GPI, GPT2, GRINA, GSTK1, GSTM2, GYS2, HADH, HAL, HAMP, HAO1, HAO2, HES6, HGFAC, HIBADH, HMGCR, HMGCS1, HMGCS2, HNF4A, HOGA1, HPD, HPN, HSD17B10, HSD17B11, HSD17B13, HSD17B2, HSPA9, IGFBP1, IGFBP4, INSIG2, ITIH1, ITIH4, KHK, KLKB1, KMO, LBP, LCAT, LMAN1, LRAT, MAN2B1, MAOB, MASP1, MASP2, MAT1A, MBL2, MGAT4B, MKNK2, MTTP, NADK, NAGS, NBR1, NDRG2, NIPSNAP1, NIT2, OAT, OTC, PAH, PCK1, PCYT2, PDK2, PDLIM1, PECR, PGM1, PHYH, PKDCC, PKLR, PLBD1, PLG, PLIN2, PLPP3, PON1, PON3, POR, PRDX4, PROC, PTGR1, PXMP2, RCL1, REEP6, RETREG1, RETSAT, RGN, RIDA, RNASE4, RPN2, SAA4, SCARB1, SCD, SCP2, SDC4, SEC61A1, SELENBP1, SERPINA10, SERPINA11, SERPINA4, SERPINA6, SERPIND1, SERPINF1, SERPINF2, SERPING1, SFXN1, SLC10A1, SLC22A1, SLC22A7, SLC25A1, SLC25A15, SLC26A1, SLC27A2, SLC27A5, SLC2A2, SLC37A4, SLC38A3, SLC38A4, SLC67A1, SLC6A13, SLCO2A1, SMPD1, SORD, SRD5A1, ST6GAL1, STARD10, SULT1A1, SULT1B1, SULT1C3, TAT, TDO2, TFR2, TGFBI, TGM2, THRSP, TM7SF2, TMEM150A, TMT1B, TSKU, TTPA, UGP2, UGT2B15, UPB1, VKORC1
